Gene lists read by software from the paper's tables and supplementary files (Rummagene). Names were converted to human gene symbols, whatever the organism studied; row order is not kept.

Genes (7): WTAP, ALKBH5, GAPDH, METTL3, METTL14, SHMT2, FTO
Column: 13578_2023_Article_1148.nxml--Unnamed_0
Caption: SHMT2METTL3METTL14WTAPFTOALKBH5c-mycGAPDH

Paper: PMC10629073
